Source: Rummagene, which extracts columns of genes from supplementary tables. Genes are given as human symbols even where the study used another organism, and not in the table's order.

Genes (23): APOB, ACSL4, CXCL8, CYP3A4, CYP1A1, BCL2, CYP2C19, CYP2C9, HMOX1, HMGCR, ACSL5, JUN, CYCS, ICAM1, CYP1A2, ABCA1, AKT1, FOS, IL1B, HIF1A, ALB, IL10, CASP3
Column: fphar-13-929836.nxml--Symbol
Caption: software to cross-target genes involved in CRC with those affected by YFBP (Figure 3A; **Table 3**)  46 potential target genes on YFBP against CRCIL6INSLRP1MAPK1MAPK3MAPK8MPONOS2PPARAPPARGPPARGC1APTGS2RELASELESP1SRCTHBS1TLR4TNFTP53UGT1A1UGT1A7RB1

Genes (23): INS, PPARGC1A, THBS1, LRP1, PPARA, MAPK3, RELA, SELE, IL6, PTGS2, UGT1A7, RB1, TLR4, TP53, MAPK1, PPARG, MPO, UGT1A1, MAPK8, SRC, SP1, TNF, NOS2
Column: fphar-13-929836.nxml--Symbol_1

Paper: PMC9637639
